Paper: PMC2931488
Source: Rummagene, which extracts columns of genes from supplementary tables. Genes are given as human symbols even where the study used another organism, and not in the table's order.

Column: 1471-2407-10-433-S1.XLS-DE_genes_fdr_0_05-GeneName
Caption: A total of **1**  Additional file 1Differential gene expression. Excel spreadsheet containing results from the differential gene expression analysis of the 119 investigated genes  Click here for file
Genes (66): DGKA GNMT PLCH1 LCAT GPD1L DGKI PLB1 CRLS1 PLCB4 DGKG LDHA GPAT4 GDPD5 PLCD4 SARDH SLC44A1 PLA2G12A ETNK1 PSEN1 PLD2 LYPLA2 PLPP1 PLCD1 ALAS1 GLDC PLCE1 PLA2G3 NAA10 AGPAT4 DGKE PCYT1A PLPP3 CHDH LDHD GPD1 PDHA1 ETNK2 SDS GPAM CHKB GDE1 GAMT PTDSS1 LCLAT1 PLA2G4A PCYT1B SHMT1 GATM PNPLA3 PEMT CDS2 PTDSS2 GDPD1 DGKZ GPD2 PLCG2 PLCD3 LYPLA1 NME1 PLA2G4B CHPT1 PLD1 DLAT CHKA PLA2G10 AGPAT3

Column: 1471-2407-10-433-S1.XLS-Not_significant-SystematicName
Caption: A total of **1**  Additional file 1Differential gene expression. Excel spreadsheet containing results from the differential gene expression analysis of the 119 investigated genes  Click here for file
Genes (36): PLCB3 PLA2G15 GCK CDIPT GCAT PLCL2 CHAT GPLD1 PLCB2 PIPOX AGPAT2 GNPAT PLCL1 ACHE PLA2G2A DMGDH PLA2G6 DGKH PISD SLC44A2 GDPD2 AGPS PLA2G1B SLC22A1 PLD3 PLA2G5 PLCB1 PLPP2 DGKD DGKQ PLCG1 PCK1 PKLR PLA2G2D AGPAT1 CDS1

Column: 1471-2407-10-433-S1.XLS-Not_present-NotPresent
Caption: A total of **1**  Additional file 1Differential gene expression. Excel spreadsheet containing results from the differential gene expression analysis of the 119 investigated genes  Click here for file
Genes (12): DGKB PLA2G2F AGXT DAO PHOSPHO1 PLA2G12B SLC22A2 PLA2G2E GDPD4 SLC5A7 LDHAL6A BHMT

Column: 1471-2407-10-433.nxml--Gene_name
Caption: which were differentially expressed between the xenograft models are listed in Table 4 and **5**  Differentially expressed genesPLA2G3PLA2G12ACHPT1SLC44A1PLD2PLA2G10CHKBLYPLA2PCYT1AGDPD1CHKA
Genes (11): GDPD1 PLD2 PCYT1A PLA2G10 PLA2G3 CHKA LYPLA2 SLC44A1 CHPT1 CHKB PLA2G12A
